Paper: PMC5858086
Source: Rummagene, which extracts columns of genes from supplementary tables. Genes are given as human symbols even where the study used another organism, and not in the table's order.

Column: fimmu-09-00480.nxml--Gene
Caption: PB monocytes or THP1 macrophages (1 × 106 cells/well) were incubated for **2**  List of primers used in this studyCD80TNFTGM2CD206CD163MERTKCD36VEGFCD5LATG7BEX1ID3GAPDH
Genes (13): ATG7, BEX1, CD163, CD36, CD5L, CD80, GAPDH, ID3, MERTK, MRC1, TGM2, TNF, VEGFA
